Gene lists read by software from the paper's tables and supplementary files (Rummagene). Names were converted to human gene symbols, whatever the organism studied; row order is not kept.

Genes (52): RAD18, SNX19, SOD2, RPS13, ACTR2, FGGY, ZCCHC7, FAM8A1, XPNPEP3, PCNT, AHNAK, ZC3H6, SUSD1, MPPED2, OMA1, NUP214, FAM168B, QTGAL, ZNFX1, IQGAP2, ANXA2, PARP12, CDC27, FNDC3B, SMAD2, STAT3, CARMIL1, GNG12, RELL1, MYBL2, KPNA5, EPSTI1, VPS8, PTTG1IP, DNMT1, FAM120A, CDIN1, GSDMB, IBTK, ATP8B4, STRADB, AFF2, TRIM28, PGS1, KHDRBS1, SLC38A1, SIAE, GADD45A, PLAUR, USP10, RNF220, ELK4
Column: FSB2-39-e70263.nxml-TABLE_2-Host_gene

Paper: PMC11774230
